Paper: PMC4792519
Gene lists read by software from the paper's tables and supplementary files (Rummagene). Names were converted to human gene symbols, whatever the organism studied; row order is not kept.

Column: v1.xml-TABLE_1-Kinase
Genes (9): CSF1R, FGFR1, FLT1, FLT3, FLT4, KIT, MET, RAF1, RET
